Paper: PMC3972298
Gene lists read by software from the paper's tables and supplementary files (Rummagene). Names were converted to human gene symbols, whatever the organism studied; row order is not kept.

Column: v1.xml-Table_2-Cytokine
Genes (6): CCL2, CCL5, IL17A, IL6, TIMP1, TNF
